Paper: PMC12642616
Source: Rummagene, which extracts columns of genes from supplementary tables. Genes are given as human symbols even where the study used another organism, and not in the table's order.

Column: NIHPP2025.11.10.687702v1-supplement-1.pdf-2-Unnamed_2
Genes (31): ACTB ARFGAP1 CALM1 CLASP2 CSE1L FLNA HNRNPM HSP90AA1 HSP90AB1 HSPA1A HSPA8 KRT1 KRT10 KRT2 KRT6B MAGED2 MAP1B OTUD4 PLIN3 PRMT5 RAB1A RAB5C RAB7A SERPINB3 STK38 STK38L TRIM21 TTC1 TUBA1A TUBB UBB

Column: NIHPP2025.11.10.687702v1-supplement-1.pdf-3-S100A9
Genes (17): BAG2 KIF11 KRT9 MYCBP NOP56 PCBP1 RAB11B RPL13 RPL24 RPS4X RUVBL2 S100A7 S100A8 SPART TPD52L2 XPO1 YWHAG
